Paper: PMC8549032 (part 1 of 3)
Source: Rummagene, which extracts columns of genes from supplementary tables. Genes are given as human symbols even where the study used another organism, and not in the table's order.

Column: BPA-31-e12996-s002.xlsx-Quantified_proteome-Gene
Caption: the direction of phosphorylation (hyper‐ or hyporegulation) was independent of the phosphorylation site (Table **S1**)  TABLE S1 Identification of proteins, differentially expressed proteins, phosphosites, and differentially modulated phosphosites in the EC at stages I–II, III–IV, and V–VI of NFT pathology compared with middle‐aged (MA) individuals  Click here for additional data file
Genes (2183): A2M, AAK1, AAMDC, AARS1, AASDHPPT, ABAT, ABCE1, ABHD10, ABHD14B, ABHD16A, ABI1, ABI2, ABLIM1, ABR, ABRACL, ABRAXAS2, ACAA1, ACAA2, ACACA, ACAD8, ACAD9, ACADM, ACADS, ACADSB, ACADVL, ACAN, ACAT1, ACAT2, ACBD7, ACLY, ACO1, ACO2, ACOT1, ACOT13, ACOT7, ACOT8, ACOT9, ACOX1, ACP1, ACSBG1, ACSL1, ACSL3, ACSL6, ACSS1, ACSS3, ACTC1, ACTG1, ACTN1, ACTN2, ACTN4, ACTR10, ACTR1A, ACTR1B, ACTR2, ACTR3, ACTR3B, ACYP1, ACYP2, ADAM10, ADAM22, ADAR, ADD2, ADD3, ADGRL1, ADGRL3, ADH5, ADIRF, ADPRS, ADSS2, AFG3L2, AGAP1, AGAP2, AGAP3, AGFG1, AGK, AGL, AGPAT5, AGRN, AGT, AHCY, AHCYL1, AHCYL2, AHNAK, AHNAK2, AHSA1, AIDA, AIFM1, AIMP1, AIP, AJM1, AK1, AK2, AK3, AK4, AK5, AKAP12, AKAP5, AKR1A1, AKR1B1, AKR7A2, ALAD, ALB, ALCAM, ALDH1A1, ALDH1B1, ALDH1L1, ALDH2, ALDH3A2, ALDH4A1, ALDH5A1, ALDH6A1, ALDH7A1, ALDH9A1, ALDOA, ALDOC, AMPD2, AMPH, ANK2, ANK3, ANKFY1, ANKMY2, ANKRD29, ANLN, ANP32A, ANP32E, ANXA1, ANXA11, ANXA2, ANXA4, ANXA5, ANXA6, ANXA7, AOC3, AP1B1, AP1G1, AP1M1, AP2A1, AP2A2, AP2B1, AP2M1, AP2S1, AP3B2, AP3D1, AP3M2, AP3S1, APBB1, APC, APCS, APEH, APLP1, APMAP, APOA1, APOD, APOE, APOL2, APOO, APP, APPL1, APPL2, APRT, AQP1, AQP4, ARCN1, ARF1, ARF4, ARFGAP1, ARFGAP2, ARFGEF1, ARFGEF2, ARHGAP1, ARHGAP21, ARHGAP26, ARHGAP35, ARHGAP44, ARHGDIA, ARHGEF11, ARHGEF12, ARHGEF17, ARHGEF2, ARL15, ARL3, ARL6IP5, ARL8A, ARL8B, ARMC10, ARMCX3, ARPC1A, ARPC1B, ARPC2, ARPC3, ARPC4, ARPC5, ARPC5L, ARRB1, ARSA, ASAH1, ASMTL, ASPA, ASRGL1, ASS1, ASTN1, ATAD3A, ATAT1, ATG13, ATG4B, ATG7, ATIC, ATL1, ATL3, ATP1A1, ATP1A2, ATP1A3, ATP1B1, ATP1B2, ATP1B3, ATP2A2, ATP2B1, ATP2B2, ATP2B3, ATP2C1, ATP5F1A, ATP5F1B, ATP5F1C, ATP5ME, ATP5MG, ATP5MK, ATP5PB, ATP5PD, ATP5PF, ATP5PO, ATP6AP1, ATP6V0D1, ATP6V1A, ATP6V1B2, ATP6V1C1, ATP6V1D, ATP6V1E1, ATP6V1F, ATP6V1G2, ATP6V1H, ATP8A1, ATP9A, ATXN10, AUH, AVL9, B4GAT1, BAG3, BAG6, BAIAP2, BASP1, BAX, BBOX1, BCAM, BCAN, BCAS1, BCAS3, BCAT1, BCKDHA, BCL2L13, BCLAF1, BDH1, BDH2, BGN, BIN1, BLVRA, BLVRB, BPNT1, BRK1, BRSK1, BRSK2, BSG, BSN, BTBD8, BUB3, BZW1, C11orf68, C1QBP, C1orf198, C2CD2L, C2CD5, C3, CA1, CA2, CAB39L, CACNA2D1, CACYBP, CAD, CADM1, CADM2, CADM3, CADM4, CADPS, CALB1, CALB2, CALD1, CALM3, CALR, CALU, CAMK1, CAMK1D, CAMK2A, CAMK2B, CAMK2G, CAMK4, CAMKK1, CAMKK2, CAMKV, CAND1, CAND2, CANX, CAP1, CAP2, CAPG, CAPN1, CAPN2, CAPNS1, CAPRIN1, CAPS, CAPZA1, CAPZA2, CAPZB, CARM1, CARMIL2, CARNS1, CARS1, CASKIN1, CAST, CAT, CAVIN1, CAVIN2, CAVIN3, CBL, CBR1, CBR3, CC2D1B, CCDC124, CCDC6, CCDC92, CCDC93, CCT2, CCT3, CCT4, CCT5, CCT6A, CCT7, CCT8, CD109, CD14, CD200, CD44, CD47, CD59, CD9, CD99L2, CDC37, CDC42, CDC42BPB, CDC42EP1, CDC42EP4, CDC50A, CDH10, CDH13, CDH2, CDK5, CDK5RAP3, CDKL5, CDV3, CELF2, CEND1, CEP170, CEP170B, CEP41, CFB, CFL1, CFL2, CHCHD3, CHCHD6, CHDH, CHGA, CHGB, CHL1, CHMP4A, CHMP4B, CHMP5, CHMP6, CHN1, CHORDC1, CHP1, CIRBP, CISD1, CIT, CKAP5, CKB, CLASP1, CLASP2, CLIC1, CLIC4, CLINT1, CLIP1, CLPB, CLPP, CLSTN1, CLTA, CLTC, CLU, CLVS2, CMAS, CMBL, CMPK1, CNDP1, CNDP2, CNN1, CNN3, CNOT12, CNP, CNPY2, CNRIP1, CNTN1, CNTN2, CNTNAP1, CNTNAP2, COA6, COL14A1, COL18A1, COL1A2, COL4A1, COL4A2, COL6A1, COL6A2, COL6A3, COMT, COPA, COPB2, COPE, COPG1, COPS2, COPS3, COPS4, COPS6, COPS7A, COPS8, COPZ1, CORO1A, CORO1B, CORO1C, CORO2B, COTL1, COX4I1, COX5A, COX5B, COX6B1, COX6C, COX7A2, COX7A2L, COXFA4, CP, CPE, CPEB3, CPLX2, CPNE1, CPNE3, CPNE4, CPNE5, CPNE6, CPNE7, CPPED1, CPSF7, CPT2, CRABP1, CRACDL, CRAT, CRIP2, CRK, CRKL, CRMP1, CRTAC1, CRTC1, CRYAB, CRYL1, CRYM, CRYZ, CRYZL1, CS, CSDE1, CSE1L, CSNK1E, CSNK2A1, CSNK2B, CSRP1, CSRP2, CST3, CSTB, CTBP1, CTNNA2, CTNNB1, CTNND1, CTNND2, CTSB, CTSD, CTTN, CUL1, CUL2, CUL3, CUL4B, CUL5, CUTA, CYB5B, CYB5R1, CYB5R2, CYB5R3, CYC1, CYCS, CYFIP1, CYFIP2, CYLD, CYRIA, CYRIB, CZIB, DAAM1, DAAM2, DAG1, DARS1, DBI, DBN1, DBNL, DBT, DCAF7, DCLK1, DCLK2, DCTN1, DCTN3, DCTN4, DCX, DCXR, DDAH1, DDAH2, DDB1, DDHD2, DDT, DDX1, DDX17, DDX19A, DDX23, DDX39B, DDX5, DDX6, DECR1, DEFA3, DFFA, DGKB, DGKG, DGKZ, DGLUCY, DHX9, DIABLO, DIP2B, DIP2C, DIRAS2, DLAT, DLD, DLG1, DLG3, DLG4, DLGAP3, DLST, DMWD, DMXL2, DNAJA1, DNAJA2, DNAJA3, DNAJB1, DNAJB2, DNAJB4, DNAJB6, DNAJC11, DNAJC5, DNAJC6, DNM1, DNM1L, DNM2, DNM3, DNPH1, DOCK10, DOCK4, DPP3, DPP6, DPYSL2, DPYSL3, DPYSL4, DPYSL5, DST, DSTN, DUSP3, DYNC1H1, DYNC1I1, DYNC1I2, DYNC1LI1, DYNC1LI2, DYNLL1, DYNLL2, DYNLRB1, ECH1, ECHDC1, ECHS1, ECI1, EEA1, EEF1A2, EEF1B2, EEF1D, EEF1G, EEF2, EFHD2, EFTUD2, EHD1, EHD2, EHD3, EIF2B3, EIF2S1, EIF2S2, EIF2S3, EIF3A, EIF3B, EIF3C, EIF3D, EIF3E, EIF3I, EIF3J, EIF3L, EIF4A1, EIF4A2, EIF4A3, EIF4B, EIF4E, EIF4G2, EIF4G3, EIF5, EIF5A, EIF6, EIPR1, ELAVL1, ELAVL3, ELMO1, ELMO2, ELOB, ELOC, EMC2, EML2, ENAH, ENDOD1, ENO1, ENO2, ENOPH1, ENPP6, EPB41L1, EPB41L3, EPDR1, EPHA4, EPHX1, EPHX2, EPM2AIP1, EPN1, EPN2, EPRS1, EPS15, EPS15L1, ERC1, ERC2, ERLIN2, ERMN, ERP29, ERP44, ESD, ESYT1, ESYT2, ETF1, ETFA, ETFB, ETFDH, EVL, EXOC1, EXOC2, EXOC3, EXOC4, EXOC6B, EXOC7, EXOC8, EZR, F13A1, FABP3, FABP5, FABP7, FAF1, FAF2, FAH, FAHD1, FAHD2A, FAM114A2, FAM120A, FAM162A, FAM171B, FARP1, FARSA, FARSB, FASN, FBXL16, FBXO2, FCSK, FDPS, FDXR, FECH, FERMT2, FGA, FGB, FGF1, FGG, FH, FHL1, FIBP, FKBP15, FKBP1A, FKBP1B, FKBP2, FKBP3, FKBP4, FKBP5, FKBP8, FLNA, FLNB, FLNC, FLOT1, FLOT2, FMN2, FMNL2, FMOD, FN1, FN3K, FN3KRP, FNTA, FOLH1, FSCN1, FSD1, FSD1L, FTH1, FTL, FUBP1, FUBP3, FUS, FXR1, G3BP2, G6PD, GAA, GABARAPL2, GABBR2, GABRA1, GABRB2, GAD1, GAD2, GALK1, GALM, GAMT, GANAB, GAPDH, GAPVD1, GARS1, GART, GAS7, GATD1, GATD3, GATM, GBA1, GC, GCDH, GCLC, GCLM, GDA, GDAP1, GDAP1L1, GDI1, GDI2, GET3, GFAP, GFM1, GFUS, GGA1, GGA3, GGCT, GIPC1, GJA1, GLB1, GLIPR2, GLO1, GLOD4, GLRX3, GLS, GLUD1, GLUL, GMFB, GMPPB, GMPR2, GMPS, GNA11, GNA13, GNAI1, GNAI2, GNAO1, GNAQ, GNAZ, GNB1, GNB2, GNB4, GNB5, GNG10, GNG12, GNG2, GNG3, GNG7, GNL1, GNPDA1, GNPDA2, GOLGA3, GOT1, GOT2, GPC1, GPD1, GPD1L, GPD2, GPHN, GPI, GPM6A, GPR158, GPR37L1, GPRIN1, GPRIN3, GPS1, GPSM1, GPX1, GPX4, GRB2, GRHPR, GRIA1, GRIA2, GRIN2B, GRIPAP1, GRPEL1, GSDME, GSK3A, GSK3B, GSN, GSPT1, GSR, GSS, GSTK1, GSTM2, GSTM3, GSTM5, GSTO1, GSTP1, GSTT2B, GTF2I, GUCY1A2, GUCY1B1, GUK1, GYG1, GYS1, H1-2, H2BC13, H2BC21, HACD3, HADH, HADHA, HADHB, HAGH, HAPLN1, HAPLN2, HARS1, HBB, HBD, HBG2, HBS1L, HCFC1, HDAC11, HDDC2, HDGF, HDHD2, HDHD3, HDLBP, HEBP1, HEBP2, HECTD1, HECTD4, HEPACAM, HGS, HIBADH, HIBCH, HINT1, HINT2, HINT3, HIP1, HIP1R, HK1, HMGB1, HMOX2, HNRNPA0, HNRNPA1, HNRNPA2B1, HNRNPA3, HNRNPAB, HNRNPC, HNRNPD, HNRNPDL, HNRNPF, HNRNPH1, HNRNPH2, HNRNPL, HNRNPLL, HNRNPM, HNRNPU, HNRNPUL2, HOMER1, HOOK3, HP, HP1BP3, HPCA, HPCAL4, HPRT1, HPX, HS1BP3, HSD17B10, HSD17B12, HSD17B4, HSD17B8, HSDL2, HSP90AA1, HSP90AB1, HSP90B1, HSPA12A, HSPA13, HSPA1B, HSPA2, HSPA4, HSPA4L, HSPA5, HSPA8, HSPA9, HSPB1, HSPB6, HSPB8, HSPD1, HSPE1, HSPG2, HSPH1, HTRA2, HTT, HUWE1, HYCC2, HYI, HYOU1, IARS1, IARS2, ICAM5, IDH1, IDH2, IDH3A, IDH3B, IDH3G, IDI1, IGBP1, IGSF8, ILF2, ILF3, ILK, IMMT, IMPA1, IMPDH2, INA, INF2, INPP1, INPP4A, INPP5A, IPO5, IPO7, IQGAP1, IQSEC1, IQSEC2, IRAG1, IRGQ, ISCA2, ISCU, ISOC1, IST1, ISYNA1, ITCH, ITGAM, ITGAV, ITGB1, ITGB8, ITIH4, ITM2C, ITPK1, ITPKA, ITPKB, ITPR1, IVD, JPT1, KARS1, KATNAL1, KATNB1, KBTBD11, KCNAB2, KCTD12, KCTD16, KCTD8, KGD4, KHDRBS1, KHSRP, KIAA0513, KIAA1217, KIAA1549L, KIF1A, KIF2A, KIF3A, KIF5B, KIF5C, KIFAP3, KLC1, KLC2, KLHL22, KPNB1, KRAS, KRT1, KRT10, KRT2, KRT9, KTN1, KYAT1, KYAT3, L1CAM, LAMA2, LAMA4, LAMA5, LAMB1, LAMB2, LAMC1, LAMP1, LAMP5, LAMTOR1, LANCL1, LANCL2, LAP3, LARP1, LARS1, LASP1, LCMT1, LDHA, LDHB, LDHD, LETM1, LGALS1, LGALS3BP, LGALSL, LGI1, LGI3, LHPP, LIMCH1, LIN7A, LINGO1, LIPE, LLGL1, LMNA, LMNB1, LMNB2, LMO7, LONP1, LPP, LRG1, LRP1, LRPPRC, LRRC40, LRRC47, LRRC4B, LRRC57, LRRC8A, LRRFIP1, LRRFIP2, LRSAM1, LSAMP, LTA4H, LUM, LUZP1, LY6H, LYPLA2, LYPLAL1, LYRM4, LZIC, LZTFL1, LZTS3, MACF1, MACROD1, MADD, MAG, MAGI2, MANF, MAOA, MAOB, MAP1A, MAP1B, MAP1LC3B, MAP1S, MAP2, MAP2K1, MAP2K2, MAP2K4, MAP2K6, MAP3K5, MAP4, MAP4K4, MAP6, MAP6D1, MAP7D1, MAPK1, MAPK3, MAPK8IP3, MAPRE1, MAPRE3, MAPT, MARCKS, MARK1, MARK2, MAT2A, MAT2B, MATR3, MBLAC2, MCAM, MCCC1, MCCC2, MDH1, MDH2, ME1, ME2, ME3, MECP2, METAP2, METTL26, MFF, MFGE8, MFN2, MGST3, MINK1, MLC1, MLF2, MMAB, MMS19, MMUT, MOCS2, MOG, MPDZ, MPI, MPP1, MPP2, MPP7, MPST, MRAS, MRE11, MRPL12, MRPL38, MRPL49, MRPS22, MRTFB, MSI2, MSN, MSRA, MT-CO2, MTAP, MTCH1, MTCH2, MTCL3, MTFR1L, MTHFD1, MTM1, MTMR2, MTPN, MTSS2, MTX1, MVD, MVP, MX1, MYEF2, MYH10, MYH11, MYH14, MYH9, MYL12A, MYL6, MYL6B, MYLK, MYO18A, MYO1D, MYO5A, MYO6, NACA, NADK2, NAE1, NAGK, NAMPT, NANS, NAP1L1, NAP1L4, NAP1L5, NAPA, NAPB, NAPEPLD, NAPG, NAPRT, NARS1, NAXD, NAXE, NBEA, NCALD, NCAM1, NCAM2, NCAN, NCDN, NCEH1, NCK2, NCKAP1, NCKIPSD, NCOA7, NDEL1, NDRG1, NDRG2, NDRG3, NDUFA10, NDUFA12, NDUFA13, NDUFA2, NDUFA3, NDUFA5, NDUFA6, NDUFA7, NDUFA8, NDUFA9, NDUFAF2, NDUFB10, NDUFB11, NDUFB3, NDUFB4, NDUFB5, NDUFB6, NDUFB8, NDUFB9, NDUFC2, NDUFS1, NDUFS2, NDUFS3, NDUFS4, NDUFS5, NDUFS6, NDUFS7, NDUFS8, NDUFV1, NDUFV2, NDUFV3, NEBL, NECAB1, NECAB2, NECAP1, NECTIN1, NEDD4L, NEFH, NEFL, NEFM, NEGR1, NENF, NEO1, NES, NFASC, NFS1, NHERF1, NHERF2, NID1, NID2, NIF3L1, NIPSNAP1, NIPSNAP2, NIPSNAP3A, NIT1, NIT2, NME2, NNT, NONO, NOVA1, NPC2, NPEPL1, NPEPPS, NPLOC4, NPM1, NPTN, NPTX1, NPTXR, NPY, NQO1, NQO2, NRCAM, NRN1, NRXN1, NRXN3, NSF, NSFL1C, NT5C, NT5C1A, NT5C2, NT5DC3, NTM, NTRK2, NUCB1, NUCKS1, NUCLEOLIN, NUDC, NUDCD2, NUDCD3, NUDT21, NUDT5, NUMA1, NUMBL, NUP214, NUP62, NUTF2, OAT, OCIAD1, OCRL, OGA, OGDH, OGDHL, OGN, OGT, OLA1, OLFM1, OMG, OPA1, OPCML, OPTN, ORM1, OSBP, OSBPL1A, OSBPL8, OSTF1, OTUB1, OXCT1, OXR1, P2RX7, P4HB, PA2G4, PABPC1, PACS1, PACSIN1, PACSIN2, PADI2, PAFAH1B1, PAFAH1B2, PAFAH1B3, PAICS, PAK1, PAK2, PAK3, PALLD, PALM2AKAP2, PANK4, PARK7, PARP1, PARVA, PBDC1, PBXIP1, PC, PCBD1, PCBP1, PCBP2, PCCA, PCCB, PCDH1, PCDH7, PCDH9, PCK2, PCLO, PCMT1, PCNP, PCSK1N, PCYOX1, PCYT2, PDAP1, PDCD10, PDCD5, PDCD6, PDCD6IP, PDE12, PDE1A, PDE1B, PDE2A, PDHA1, PDHB, PDHX, PDIA3, PDIA4, PDIA6, PDLIM3, PDLIM5, PDP1, PDPK1, PDXK, PDXP, PEA15, PEBP1, PEPD, PEX5L, PFAS, PFDN1, PFDN2, PFDN5, PFDN6, PFKL, PFKM, PFKP, PFN1, PFN2, PGAM1, PGAM2, PGAM5, PGD, PGK1, PGLS, PGM1, PGM2, PGM2L1, PGM3, PGP, PGRMC1, PHACTR1, PHB1, PHB2, PHF24, PHGDH, PHPT1, PHYHD1, PHYHIP, PHYHIPL, PI4KA, PIK3C3, PIK3R1, PIN1, PIP4K2A, PIP4K2B, PIP4K2C, PIP5K1C, PITHD1, PITPNA, PITPNB, PITRM1, PKIA, PKM, PKP4, PLAA, PLBD2, PLCB1, PLCD3, PLCG1, PLCL2, PLD3, PLIN3, PLP1, PLPBP, PLPP3, PLS3, PLXNA1, PLXNA4, PLXNB1, PLXNB2, PMM1, PMP2, PMPCB, PMVK, PNP, PNPO, POLR2M, PON2, POR, PPA1, PPA2, PPCS, PPFIA2, PPFIA3, PPIA, PPIB, PPID, PPIL3, PPM1F, PPM1H, PPME1, PPP1CB, PPP1R12A, PPP1R1B, PPP1R2, PPP1R7, PPP1R9B, PPP2R1A, PPP2R2A, PPP2R5B, PPP2R5C, PPP2R5D, PPP3CA, PPP3CB, PPP3R1, PPP5C, PPP6R2, PPT1, PRAF2, PRDX1, PRDX2, PRDX3, PRDX4, PRDX5, PRDX6, PRELP, PREP, PREPL, PRKAA1, PRKACA, PRKAR1A, PRKAR1B, PRKAR2A, PRKAR2B, PRKCA, PRKCB, PRKCE, PRKCG, PRKCSH, PRKRA, PRMT5, PRNP, PRODH, PRPF19, PRPS1, PRPSAP1, PRPSAP2, PRR36, PRRT2, PRRT3, PRXL2A, PSAP, PSAT1, PSD3, PSIP1, PSMA1, PSMA2, PSMA3, PSMA4, PSMA5, PSMA6, PSMA7, PSMB1, PSMB3, PSMB4, PSMB5, PSMB6, PSMB9, PSMC1, PSMC2, PSMC3, PSMC4, PSMC5, PSMC6, PSMD1, PSMD11, PSMD13, PSMD14, PSMD2, PSMD3, PSMD4, PSMD6, PSMD7, PSMD9, PSME1, PSPC1, PTBP2, PTGES2, PTGES3, PTGR1, PTGR2, PTK2, PTK2B, PTPA, PTPN11, PTPN23, PTPRA, PTPRD, PTPRF, PTPRN, PTPRN2, PTPRS, PTPRZ1, PTRHD1, PURA, PYCR3, PYGB, PYGM, PYM1, QARS1, QDPR, QKI, QPRT, RAB11B, RAB11FIP5, RAB14, RAB18, RAB1B, RAB21, RAB23, RAB2A, RAB33A, RAB39B, RAB3A, RAB3B, RAB3C, RAB3GAP1, RAB3GAP2, RAB4A, RAB4B, RAB5C, RAB6B, RAB7A, RABEP1, RABGEF1, RABGGTA, RABL6, RAC1, RACK1, RAD23B, RAE1, RALA, RAN, RANBP1, RANBP2, RANGAP1, RAP1A, RAP1B, RAP1GAP, RAP1GAP2, RAP2A, RAP2B, RAPGEF2, RAPGEF4, RARS1, RASAL1, RB1CC1, RBM14, RBM39, RBM4, RBP1, RCN1, RCN2, RDH11, RDH13, RDX, REEP5, RELCH, RGN, RGS20, RGS6, RGS7, RHEB, RHOA, RHOB, RHOG, RIDA, RIMBP2, RIMS1, RIMS3, RMDN1, RMDN3, RNASE1, RNASET2, RNF181, RNF20, RNH1, RNPEP, ROCK2, ROGDI, RPA1, RPA2, RPH3A, RPL12, RPL18, RPL30, RPL5, RPL7A, RPLP0, RPLP2, RPN1, RPRD1B, RPS12, RPS13, RPS15A, RPS16, RPS18, RPS19, RPS2, RPS20, RPS27L, RPS3, RPS3A, RPS5, RPS6, RPS6KA2, RPS7, RPS8, RPSA, RPTOR, RRAS2, RRBP1, RSU1, RTCA, RTCB, RTN1, RTN3, RTN4, RTRAF, RUFY3, RUNDC3A, RUSF1, RUVBL1, RUVBL2, RYR2, S100A1, S100A13, S100B, SAA1, SACM1L, SAE1, SAMHD1, SAMM50, SARNP, SARS1, SARS2, SBF1, SCAI, SCAMP1, SCAMP3, SCARB2, SCCPDH, SCFD1, SCG2, SCG3, SCIN, SCN2A, SCN2B, SCP2, SCRN1, SCRN3, SCYL1, SDCBP, SDHA, SDHB, SDR39U1, SEC14L2, SEC16A, SEC22B, SEC23A, SEC24B, SEC24C, SEC31A, SEC61B, SEH1L, SELENBP1, SEPTIN10, SEPTIN11, SEPTIN2, SEPTIN3, SEPTIN4, SEPTIN5, SEPTIN6, SEPTIN7, SEPTIN8, SEPTIN9, SERBP1, SERPINA1, SERPINA3, SERPINB1, SERPINB6, SERPINB9, SERPINC1, SERPINF1, SETD3, SF3B1, SF3B2, SF3B3, SFPQ, SFXN1, SFXN3, SGIP1, SGTA, SGTB, SH3BGRL, SH3BGRL3, SH3GL1, SH3GL2, SH3GL3, SH3GLB1, SH3GLB2, SH3KBP1, SHANK2, SHANK3, SHMT2, SHTN1, SIRT2, SKIC3, SKP1, SLC12A2, SLC12A5, SLC17A7, SLC1A2, SLC1A3, SLC25A11, SLC25A12, SLC25A18, SLC25A22, SLC25A25, SLC25A27, SLC25A3, SLC25A5, SLC2A13, SLC2A3, SLC30A1, SLC30A3, SLC32A1, SLC3A2, SLC44A1, SLC44A2, SLC4A1, SLC4A10, SLC4A4, SLC4A8, SLC6A17, SLC8A1, SLC8A2, SLC9A1, SLC9A6, SLIRP, SLK, SLMAP, SMAP1, SMAP2, SMARCC2, SMS, SNAP25, SNAP29, SNAP91, SNCA, SNCB, SNCG, SND1, SNPH, SNRPA1, SNRPD2, SNRPG, SNTA1, SNTB1, SNU13, SNX1, SNX12, SNX2, SNX27, SNX3, SNX30, SNX4, SNX5, SNX6, SOD1, SOD2, SORBS2, SORD, SPAG9, SPARCL1, SPECC1, SPP1, SPRYD4, SPTAN1, SPTB, SPTBN1, SPTBN2, SPTBN4, SQSTM1, SRCIN1, SRGAP2, SRGAP3, SRI, SRM, SRP14, SRP68, SRP72, SRP9, SRPK2, SRR, SRSF1, SRSF2, SRSF3, SRSF7, SSB, SSBP1, ST13, STAM, STAM2, STAT1, STIP1, STK24, STK39, STMN1, STOM, STOML2, STRAP, STRN, STRN3, STUB1, STUM, STX12, STX1A, STX1B, STX6, STX7, STXBP1, STXBP3, STXBP5, STXBP5L, STXBP6, SUB1, SUCLA2, SUCLG1, SUCLG2, SUGT1, SUMO1, SUSD2, SV2A, SV2B, SVIP, SWAP70, SYAP1, SYN1, SYN3, SYNCRIP, SYNE1, SYNGAP1, SYNGR3, SYNJ1, SYNM, SYNPO, SYNPR, SYP, SYT1, SYT12, SYT2, SYT5, SYT7, TAF15, TAGLN, TAGLN2, TAGLN3, TALDO1, TAOK1, TARDBP, TARS1, TARS3, TAX1BP3, TBC1D17, TBC1D24, TBC1D5, TBCA, TBCB, TBCC, TBCD, TBK1, TCEAL3, TCP1, TF, TFAM, TFG, TGM2, TH, THOP1, THY1, TIGAR, TIMM10, TIMM13, TIMM44, TIMM50, TIMM8A, TIMM9, TIMP3, TINAGL1, TIPRL, TJP1, TJP2, TK2, TKFC, TKT, TLN1, TLN2, TMED10, TMED4, TMED8, TMEM205, TMOD1, TMOD2, TMPO, TMSB4X, TMT1A, TNC, TNIK, TNPO2, TNR, TNS1, TNS3, TOLLIP, TOM1, TOM1L2, TOMM34, TOMM70, TP53BP1, TPD52, TPD52L1, TPD52L2, TPI1, TPM1, TPM3, TPP1, TPP2, TPPP, TPPP3, TPR, TPRG1L, TPT1, TRAP1, TRIM2, TRIM28, TRIM3, TRIM36, TRIM9, TRIO, TRNT1, TSC2, TSC22D4, TSFM, TSG101, TSN, TSPAN15, TST, TTC1, TTC7B, TTC9C, TTLL12, TTR, TUBA1B, TUBA4A, TUBA8, TUBB, TUBB2A, TUBB2B, TUBB3, TUBB4A, TUBB6, TUFM, TWF2, TXN, TXNDC17, TXNDC5, TXNL1, TXNRD1, TXNRD2, UAP1L1, UBA1, UBA3, UBA5, UBA52, UBA6, UBAP2L, UBE2K, UBE2L3, UBE2M, UBE2N, UBE2O, UBE2V1, UBE2V2, UBE2Z, UBL4A, UBQLN4, UBR4, UBXN1, UBXN6, UCHL1, UCHL3, UCHL5, UFC1, UFL1, UGGT1, UGP2, ULK3, UPF1, UQCRB, UQCRC1, UQCRC2, UQCRFS1, USO1, USP11, USP14, USP47, USP5, USP7, USP9X, UTRN, VAC14, VAMP1, VAMP2, VAPA, VARS1, VAT1, VAT1L, VBP1, VCAN, VCL, VCP, VCPIP1, VDAC1, VDAC2, VGF, VIM, VPS11, VPS13C, VPS13D, VPS16, VPS26A, VPS26B, VPS35, VPS36, VPS45, VPS4A, VPS50, VPS51, VPS52, VPS53, VSNL1, VTA1, VTN, VWA5A, VWF, WARS1, WASF1, WASF3, WASL, WDFY1, WDR1, WDR13, WDR37, WDR44, WDR47, WDR48, WDR7, WDR77, WFS1, WIPF2, WIPI2, WNK1, WNK2, XPNPEP1, XPO1, XPO7, XRCC5, XRCC6, YARS1, YBX1, YKT6, YWHAB, YWHAE, YWHAG, YWHAH, YWHAQ, YWHAZ, ZYX

Column: BPA-31-e12996-s002.xlsx-Diff_proteins_MA_NFT_I-II-Gene
Genes (57): ACOT1, ACSS1, ACTC1, ACTN2, AGRN, ANKMY2, AP2S1, ATL3, ATP5F1C, C2CD5, CACNA2D1, CIRBP, CLPP, CMAS, CNTN2, CPPED1, CYB5R2, ELOB, FGA, FGB, FGG, GBA1, GGA1, GSTM3, HDHD3, HDLBP, HNRNPLL, MAP6D1, MFN2, MOG, NDRG1, NDUFA2, PDE1B, PHF24, PIP4K2C, PLP1, PPFIA2, PRKAA1, PSMB9, PTPRF, RABL6, RHEB, RPS2, RPS3A, SAA1, SEC16A, SEH1L, SERPINF1, SF3B2, SNCB, SRSF7, SYNM, TAGLN2, TBCC, TTLL12, WDR13, WDR77

Column: BPA-31-e12996-s002.xlsx-DIFF_PROTEINS_MA_NFT_III-IV-Gene
Genes (89): AASDHPPT, ABRACL, ACADM, ACTC1, AFG3L2, AP1G1, AP1M1, APP, ASAH1, ATAD3A, ATP5MK, ATP6V1G2, C1orf198, CACNA2D1, CALB1, CAMK2G, CAMK4, CEND1, CHDH, CHGA, CLIC1, CORO2B, COX4I1, COX6C, COX7A2, CRMP1, CSNK1E, DOCK4, DYNLL1, EIF4G3, EIF5A, ELOC, EPDR1, FGA, FGB, FGG, FKBP1B, GCLC, GJA1, H4C1, HDHD3, HNRNPLL, LMNB1, MMAB, MOG, MSI2, MSRA, MT-CO2, MTCH1, MVP, MYO6, NCEH1, NDUFB11, NDUFB8, NDUFB9, NNT, OCIAD1, OMG, PDLIM3, PHF24, PLP1, PPT1, PRKAR1B, PRKCB, REEP5, RPA1, RUSF1, SAA1, SAMHD1, SARNP, SEPTIN9, SF3B2, SGTA, SGTB, SLC25A11, SLC25A12, SLC25A3, SRSF3, SRSF7, TMED10, TMSB4X, TXN, VAMP1, VDAC1, VDAC2, VPS53, WDR7, YBX1, YWHAH

Column: BPA-31-e12996-s002.xlsx-DIFF_PROTEINS_MA_NFT_V-VI-Gene
Genes (134): AASDHPPT, ACADM, ACOT1, ACSS1, ACTR1A, AGT, AJM1, AK3, ALDH1L1, ANXA1, ANXA5, APLP1, APP, ASAH1, ATAD3A, BCAM, BCAS1, BIN1, BLVRB, CALD1, CARNS1, CAVIN1, CAVIN2, CAVIN3, CBR1, CFL2, CHDH, CLU, CNN1, CNP, CNRIP1, COL14A1, COL18A1, COL1A2, COL4A1, COL4A2, COL6A1, COL6A2, COL6A3, CORO2B, CRMP1, CTSD, CTTN, CYB5R2, CYRIB, DPYSL4, DPYSL5, DYNLL1, EIF3D, ENPP6, EPDR1, ERMN, FABP3, FGA, FGB, FGG, FMNL2, FSCN1, GAMT, GCLC, GDA, GGA1, GGA3, GJA1, GNAI1, GSK3A, HBD, HDAC11, HDHD3, HEBP1, HSPA4, HSPB8, HSPG2, IRGQ, LAMA5, LAMB2, LDHA, LGALS1, LPP, LRRC4B, MACROD1, MAP6D1, MFGE8, MOG, MSRA, MVP, MYO1D, NANS, NDRG1, NES, NID2, OMG, PALM2AKAP2, PDLIM3, PLP1, PPP2R5C, PPT1, PRKAA1, PRKCB, PRODH, PTGES2, RAB11FIP5, RHOG, RNASE1, SAMHD1, SCYL1, SEH1L, SEPTIN4, SERPINF1, SGTA, SIRT2, SLC44A1, SMS, SNCB, SNCG, SPTB, SPTBN4, SQSTM1, SRPK2, STMN1, SYNM, TH, THY1, TMSB4X, TNR, TPM1, TPP1, TTC9C, TTLL12, TUBB4A, UBE2Z, VTN, VWF, ZYX

Column: BPA-31-e12996-s002.xlsx-Quantified_phosphoproteome-Gene_names
Genes (634): AAGAB, AAK1, ABCA2, ABI1, ABI2, ABLIM1, ABLIM2, ABLIM3, ACIN1, ACSS2, ACTB, ACTR3B, ADAM22, ADD1, ADD2, ADD3, AFDN, AHNAK2, AIFM1, AJM1, AKAP12, AKAP5, ALDOA, ALDOC, AMPH, ANK2, ANK3, ANKIB1, ANKRD13D, ANKS1B, ANLN, AP1S1, AP3B2, APBA1, APEH, ARAF, ARFGEF3, ARHGAP1, ARHGAP35, ARHGAP39, ARHGDIA, ARHGEF17, ARHGEF2, ARHGEF6, ARHGEF7, ARMC10, ARMH4, ASAP1, ASMTL, ATAT1, ATG4B, ATG9A, ATP1A1, ATP1A2, ATP1A3, ATP2A2, ATP5F1B, ATP8A1, ATP8A2, ATRX, BAD, BAG6, BAIAP2, BAIAP3, BASP1, BCAS1, BCKDHA, BCL2L13, BCLAF1, BEGAIN, BIN1, BRAF, BRSK1, BRSK2, BSN, BTN2A2, C2CD2L, CACNG2, CACNG3, CADM4, CAMK2A, CAMK2B, CAMK2D, CAMK2G, CAMK4, CAMKK1, CAMKK2, CAMSAP1, CAP2, CARMIL2, CARTPT, CASKIN1, CBARP, CC2D1A, CCDC177, CCDC6, CCDC92, CCM2, CCNY, CCNYL1, CCP110, CDC37, CDC42EP4, CDH10, CDH9, CDK11B, CEND1, CEP170, CEP170B, CFL1, CFL2, CHGA, CHGB, CHMP7, CKB, CKMT1A, CLCN6, CLDN11, CLIP2, CLNS1A, CNDP2, CNKSR2, CNP, CNRIP1, CNTNAP1, CPNE6, CRACDL, CRAMP1, CRMP1, CROCC, CRYAB, CSRP1, CTIF, CTNNA1, CTNNA2, CTNNB1, CTNND2, DAAM2, DBN1, DBNL, DCAF6, DCLK1, DCTN1, DDX42, DDX46, DENND1A, DLG2, DLGAP1, DMD, DMTN, DMWD, DMXL2, DNAJA4, DNAJC5, DNAJC6, DNM3, DNPH1, DPYSL2, DPYSL5, DST, DSTN, DTD1, DYNC1I1, DYNC1LI1, DYNC1LI2, DYRK1A, EBAG9, EEF1AKMT1, EEF1B2, EEF1D, EFTUD2, EHD2, EHD3, EIF2B5, EIF2S2, EIF3C, EIF3J, EIF4B, EIF5, EIF5B, ELFN2, ENO1, EPB41L1, EPB41L2, EPB41L3, EPN1, EPS15L1, ESYT1, EVL, FAM131B, FAM169A, FAM171B, FBXO41, FGF12, FIP1L1, FKBP15, FKBP1A, FMN2, FMNL2, FNTA, FOXK1, FSD1, FTH1, FUNDC1, FXR2, G3BP1, G3BP2, GABRA3, GAP43, GAPDH, GATAD2B, GBF1, GDA, GDAP1, GFAP, GGT7, GIT1, GNAO1, GNG10, GNG12, GNG2, GNG5, GNL1, GPHN, GPM6B, GPRIN1, GPS1, GRIPAP1, GRM5, GSK3A, H1-0, H1-2, H1-4, HACD3, HBA1, HCN2, HDAC2, HDGF, HEATR5B, HECW1, HECW2, HEPACAM, HMGCS1, HNRNPC, HNRNPD, HNRNPH2, HNRNPK, HNRNPU, HNRNPUL2, HSD17B4, HSP90AA1, HSP90AB1, HSPA12A, HSPA4L, HSPB1, HSPD1, HSPH1, HTT, HUWE1, INPP5A, IPO5, IQSEC1, IQSEC2, ISCU, ITSN1, JCAD, KBTBD11, KCNA2, KCNAB2, KCTD12, KCTD16, KHSRP, KIAA1217, KIAA1549, KIAA1549L, KIAA1671, KIF1A, KIF21A, KIF2A, KLC2, L1CAM, LAMTOR1, LARP1, LMNA, LRRC7, LSM14A, LSP1, MACF1, MADD, MAG, MAGI2, MAP1A, MAP1B, MAP1S, MAP2, MAP4, MAP4K4, MAP6, MAP7D1, MAPK1IP1L, MAPK8IP3, MAPT, MARCKS, MARCKSL1, MAST1, MATR3, MBP, MDH1, MDH2, MECP2, METTL26, MFAP1, MFF, MGLL, MINK1, MIOS, MLF2, MORC2, MPP2, MTFR1L, MTMR9, MTRES1, MTX3, MYEF2, MYH10, MYH11, MYH9, MYL12A, MYO18A, MYO5A, NAGK, NANS, NAP1L4, NAXD, NBEA, NCAM1, NCAPD3, NCDN, NDRG1, NDRG2, NECTIN1, NEFH, NEFM, NFASC, NHERF1, NME1, NPDC1, NPM1, NPY, NPY1R, NRBP1, NSF, NSFL1C, NSMF, NUAK1, NUCKS1, NUCLEOLIN, NUFIP2, OGA, OGFR, OSBP, OSTF1, OXR1, PA2G4, PABPN1, PACS1, PACSIN1, PAFAH1B2, PAK1, PAK2, PAK4, PAK6, PALM, PALM2AKAP2, PARD6A, PCBP1, PCDH1, PCDH7, PCLO, PCSK1N, PCYT2, PDAP1, PDCD4, PDCD5, PDE1C, PDE4B, PDHA1, PDLIM4, PDPK1, PEA15, PEAK1, PEBP1, PEX19, PEX5L, PFDN4, PGAM1, PGBD5, PGK1, PGM1, PGM2L1, PGM3, PGRMC1, PGRMC2, PHKB, PHPT1, PI4K2A, PI4KA, PIP5K1C, PITPNM3, PKM, PKP4, PLCD3, PLCL2, PLEC, PLP1, PML, PNN, PPFIA2, PPFIA3, PPHLN1, PPM1J, PPME1, PPP1R14A, PPP1R3G, PPP1R7, PPP1R9A, PPP3CA, PRCC, PRDX1, PRKAB2, PRKACB, PRKAR1A, PRKAR2A, PRKAR2B, PRKCA, PRKCB, PRKCE, PRKCG, PRKRA, PRP4K, PRPSAP2, PRRT2, PSAT1, PSD, PSD3, PSMA3, PSMA5, PSMD1, PTGES3, PTPRC, PTPRN2, PUM2, PURB, RABL6, RALGAPB, RAP1GAP, RAPGEF2, RAPH1, RBM15, RBM25, RBMX, RCAN3, RETREG3, RFTN1, RGS14, RIDA, RIMBP2, RIMS1, RMDN3, RNPS1, RPH3A, RPLP0, RPLP1, RRAGC, RTF1, RTKN, RTN1, RTN3, RTN4, RUFY3, SCAF1, SCAMP3, SCG2, SCN2A, SEC31A, SF1, SFXN5, SGIP1, SH3GL3, SH3GLB2, SHANK1, SIPA1L1, SIRT2, SKIC2, SLC14A1, SLC1A3, SLC2A13, SLC35G2, SLC4A10, SLC4A3, SLC4A4, SLC6A17, SLC7A14, SLC8A2, SLC9A1, SNAP91, SNRNP200, SNTA1, SNTB2, SNX1, SNX27, SNX4, SORBS1, SORT1, SPARCL1, SPP1, SPTAN1, SPTBN1, SPTBN2, SPTBN4, SQSTM1, SRCIN1, SRGAP3, SRRM1, SRRM2, SRSF11, SRSF2, SRSF6, SSB, SSH2, SST, STARD10, STAT1, STEAP2, STIP1, STK32C, STK39, STMN1, STMN2, STMN3, STRIP1, STRN3, STUB1, STX1A, STX1B, STX7, STXBP1, SUDS3, SV2A, SV2B, SYN1, SYN2, SYN3, SYNGAP1, SYNM, SYNPO, SYNPO2, SYP, TAGLN2, TALDO1, TANC2, TAOK1, TBC1D1, TBC1D17, TERF2IP, TESPA1, TEX2, TFPT, THRAP3, TIAM2, TJAP1, TJP1, TJP2, TLN2, TMEM163, TMEM184B, TMEM233, TMEM74B, TMEM94, TNIK, TNR, TOM1L2, TOMM22, TOMM70, TOP2B, TP53BP1, TPD52L2, TPI1, TPPP, TRA2A, TRAFD1, TRIM2, TRIM28, TRIM3, TSC2, TTC7B, TTYH1, TUBA1B, TUBB4A, TUBGCP3, U2AF2, UBE2O, UBFD1, UBR4, UCHL1, USP24, USP5, USP7, USP8, VAMP4, VCL, VGF, VIM, VPS13A, VPS26A, VPS35, VPS50, VPS51, WASL, WDFY1, WDR17, WDR44, WIPF3, WNK1, WNK2, YAP1, YTHDC1, YWHAB, YWHAQ, YWHAZ, ZC3H13, ZC3H18, ZFYVE19, ZRANB2
